Gene lists read by software from the paper's tables and supplementary files (Rummagene). Names were converted to human gene symbols, whatever the organism studied; row order is not kept.

Genes (198): FKBP4, B4GALT1, COPB2, TKTL1, CACNA1H, ELF3, EGFR, GYS2, ENO2, ENO1, CAPN5, DEPDC1, SLC25A13, AK4, AGRN, QSOX1, TPI1, MIF, RBCK1, AK3, DPYSL4, XYLT2, GMPPA, B4GALT2, LHPP, ABCB6, IGFBP3, BPNT1, B3GNT3, CHPF, STC2, IRS2, IER3, VEGFA, GLRX, B3GAT3, TGFA, SLC35A3, SDC1, STC1, PPIA, STMN1, GAPDHS, PC, ME2, KDELR3, GPC1, NANP, PGAM1, PYGB, MPI, GALK2, GALE, SAP30, CYB5A, PRPS1, GNPDA1, IDUA, SDC2, ALG1, HK2, CHST6, GLCE, PPFIA4, TGFBI, B4GALT7, POLR3K, VCAN, P4HA2, B3GALT6, HMMR, GAL3ST1, NOL3, KIF2A, PGM2, CDK1, CTH, PAXIP1, SDC3, ALDOB, P4HA1, CLN6, NASP, EXT2, CHST1, FBP2, RRAGD, CENPA, SOX9, ANKZF1, CLDN3, HS6ST2, TALDO1, SOD1, ARTN, MET, PGK1, GPR87, NT5E, DDIT4, CHPF2, GPC4, GPC3, EFNA3, ECD, PAM, ERO1A, ME1, CXCR4, MDH2, DCN, LHX9, DSC2, GALK1, PPP2CB, ALDH9A1, PLOD2, EXT1, DLD, PFKFB1, EGLN3, MED24, CHST2, ALDH7A1, ZNF292, TXN, PDK3, FUT8, HAX1, CHST4, VLDLR, PFKP, ANG, BIK, LCT, IDH1, SPAG4, RPE, ADORA2B, PSMC4, CD44, ISG20, B3GAT1, HS2ST1, TPST1, NDST3, ALDOA, CITED2, GFPT1, SLC16A3, TFF3, GNE, ARPP19, GMPPB, COG2, GUSB, GCLC, CASP6, SRD5A3, HDLBP, LDHC, PMM2, AGL, PGLS, NSDHL, GYS1, PGAM2, ANGPTL4, FAM162A, IL13RA1, NDUFV3, HSPA5, GOT1, CHST12, G6PD, PKM, PLOD1, AKR1A1, MXI1, KIF20A, TPBG, GOT2, MDH1, B4GALT4, COL5A1, MERTK, LDHA, UGP2, SLC25A10, AURKA, PKP2, HOMER1, PYGL, CLDN9, SDHC, SLC37A4, PHKA2, MIOX
Column: Table_2.xlsx-Table_S2-Table_S2_Glycolysis-related_genes
Caption: 198 Glycolysis-related genes were acquired from the MSigDB Team (HALLMARK_GLCOLYSIS) ( **Table S2**)  Click here for additional data file

Genes (28): RBMS1, GMDS, DPM1, TPBG, GPX8, EIF2S2, COL16A1, ADM, CXCR4, FAM114A1, KDELR3, CXCL16, PXDN, TMEM45A, ATP1B1, NOTCH3, ENTPD6, EREG, BNIP3L, RNF125, ISG20, ANGPTL4, VCAN, REG4, PKM, PFKFB3, AGR2, FN1
Column: Table_8.xlsx-Table_S8-Table_S8_Parameters_of_the_constructed_multinomial_logistics_regression
Caption: genes were used for multinomial logistic regression to construct the final GAC predictor ( **Table S8**)  Click here for additional data file

Genes (114): GPR65, UQCRC1, GPX3, FDFT1, PXDN, TGFBI, PTK7, TWSG1, ECM1, CXCL16, LAMP1, RGCC, FOS, RNASE6, CXCR4, FAM3B, EIF2S2, UBE2C, STC1, TKT, LY6E, ANPEP, TSPYL2, HTRA1, GPX8, ECHS1, TIMP3, REG1A, LOXL2, TACSTD2, CPE, DPEP1, MAP1B, REG4, KMO, TMEM141, SLC40A1, TDO2, TMEM45A, TIMP1, TGM2, BNIP3L, PLTP, GMDS, AGR2, DPM1, ANGPTL4, FN1, MLEC, ACTA2, CD27, ACTG2, RNF125, CD68, FAM114A1, TUBA1A, RBMS1, ARF6, TMEM106C, ANGPT2, UNC5B, SVIL, SPON2, DLC1, TMEM45B, CYP1B1, LGALS4, SLC7A5, ETHE1, ASS1, LYZ, ADM, IFI6, TNF, RBM47, CDH17, ENTPD6, NDN, EREG, RILPL2, EPHB2, LGALS3, KDELR3, GPR183, GABARAPL1, ZFP36L1, BIK, TPBG, SYTL3, ISG20, CD69, TFF1, PPP1R1B, CCR7, SOCS3, VCAN, KRT23, EPS8L3, ESAM, COL16A1, OLFM4, NOTCH3, FNDC1, SERPINA1, COXFA4L2, HSD17B12, CKB, S100A14, DKK3, ATP1B1, PFKFB3, ADAMTS4, FSCN1, PKM
Column: Table_7.xlsx-Table_S7-Table_S7_Machine_learning_screening_characteristic_variables
Caption: we used Lasso, SVM, Randomforest (Boruta), and XGBoost for screening ( Figure S5 ; **Table S7**)  Click here for additional data file

Genes (194): TMEM119, SPARC, PDLIM3, F3, PLK2, UBE2C, SERPINB6, VCAN, CHST11, C1QBP, TNNC2, SPP1, CHMP4B, ALOX5AP, CYP1B1, HIF1A, CD69, COL16A1, AXIN2, AEBP1, AGR3, FBN1, ASCL2, FAM107B, MFGE8, MYL12A, PSMA7, FCGR2B, VIM, RPS21, ECHS1, ANXA1, GJA1, IL1RN, KDELR3, PTP4A3, ADRM1, KRT23, TFF3, RASGRP3, ACTA2, COL5A1, AXL, LDB2, ADAMTS1, ANTXR1, TMEM45A, PFKFB3, THBS2, BGN, COL3A1, GLT8D2, GPX8, FERMT2, SGCE, RAB31, NES, FAM114A1, CXCL16, FCGR1A, AHCY, DUSP4, CERCAM, TFF1, PMP22, IL1B, S100A16, COL1A2, ADAMTS4, DKK3, COL8A1, NOTCH3, BASP1, ISG20, ERGIC3, CCDC80, CFH, CXCR4, ATP6V1B2, LOX, RNF125, PIGR, SLC11A1, CDH11, TNFAIP8, PLXNC1, PKM, PDE4D, ADM, TSPAN6, TCF4, EREG, SERPINA1, LBH, OLFML2B, PDGFC, SERPINB1, S100A14, ANXA2, TIMP2, TPBG, CMTM3, S100A13, BIRC3, NRP2, EVI2B, SERPINE1, PXDN, ITGA5, TNFAIP6, CYTIP, BICC1, DOCK8, PRRX1, FNDC1, BCAT1, GGT5, FYN, ZEB2, FAP, COL5A2, RGS2, EFEMP2, CTHRC1, HOXB2, IL1R1, MRC2, BACE2, GMDS, GADD45B, CD55, DSE, NRP1, ANGPTL4, INHBA, QPRT, SNAI2, TSPAN3, CLEC5A, THY1, TWSG1, DPYSL3, ADGRF5, BNIP3L, TRIB3, RNF43, EMILIN1, TSPAN1, C1R, RNF144B, PDGFRB, SLC2A3, LYZ, FGFR1, MPP1, PDE4B, PSAP, CCDC88A, SMCO4, AGR2, LMO4, ATP1B1, SLC52A2, ENTPD6, NNMT, EIF6, SPINK4, TAGAP, HTRA1, COL4A1, DPM1, RBP1, ALOX5, REG4, PFDN4, IFI16, LRRC32, CKAP4, HNF4A, PPP1R18, TSPAN13, LAMA4, SERPINF1, FN1, ZNF503, STC1, RBMS1, FSTL1, PTAFR, EIF2S2, DLC1, COL4A2, RCN3, CYSTM1
Column: Table_7.xlsx-Table_S7-Unnamed_1
Caption: we used Lasso, SVM, Randomforest (Boruta), and XGBoost for screening ( Figure S5 ; **Table S7**)  Click here for additional data file

Genes (170): FCGR2B, GAS1, SFRP2, TMEM45A, PXDN, FERMT2, DSE, TNFAIP8, CERCAM, ATP1B1, IL1RN, EIF6, AXL, ITGA5, ISG20, ECHS1, NOTCH3, CALD1, RBMS1, RNF144B, C1R, PKM, ZEB2, CXCL16, GMDS, SNAI2, ASCL2, PDLIM3, BIRC3, SPARC, SERPINB6, IL1R1, FAP, EVI2B, AGR3, TNNC2, BGN, TAGAP, MUC1, CCDC80, TCF4, AEBP1, COL3A1, RNF43, ARL4C, KDELR3, HLA-DQB1, PTAFR, FGFR1, FNDC1, TIMP2, SLC16A3, NREP, EFEMP2, LAMA4, RPS21, HLA-DMA, PTP4A3, CHST11, ALOX5, VIM, ADM, RBP1, CD55, TSPAN6, TPBG, HLA-DPA1, PFKFB3, MPP1, CFH, EREG, RNF125, BASP1, CTHRC1, ENTPD6, MFGE8, FN1, SLC11A1, CHMP4B, FAM114A1, CXCR4, PLXDC2, HLA-DQA1, DPYSL3, CYTIP, NES, HLA-DRA, CKAP4, ECM1, LBH, WNT2, GGT5, LOX, EIF2S2, COL5A2, SGCE, CYSTM1, PDGFC, SULF1, PDGFRB, IL1B, LYZ, HNF4A, MYC, TRIB3, ANGPTL4, ADAM12, HTRA1, GADD45B, CLEC5A, BACE2, FSTL1, SERPINF1, PPP1R18, COL4A2, PRRX1, CMTM3, DPM1, OLFML2B, FOSL2, INHBA, C1QBP, COXFA4L2, IFI16, LDB2, PIGR, THBS2, FBN1, BNIP3L, COL8A1, AHCY, REG4, COL16A1, CYP1B1, F3, FYN, GPX8, STC1, ADGRA2, DUSP4, NRP2, PMP22, EMILIN1, VCAN, TSPAN1, EFEMP1, CCDC88A, EGR2, PDE4D, HIF1A, FXYD6, LMO4, AGR2, ALOX5AP, PSMA7, HLA-DPB1, GJA1, MAP1B, NRP1, MRC2, MYL12A, ACTA2, SERPINB1, NNMT, ERGIC3, PRSS23, CDH11, QPRT, BCAT1, HLA-DMB
Column: Table_7.xlsx-Table_S7-Unnamed_2
Caption: we used Lasso, SVM, Randomforest (Boruta), and XGBoost for screening ( Figure S5 ; **Table S7**)  Click here for additional data file

Genes (288): VAMP5, COL8A1, TMEM176B, SLAMF9, EREG, UQCRC1, CNN3, EGR1, CXCR4, MPST, ISG20, ITGB5, PLK2, PLXDC2, RBM47, TCEAL4, DUSP1, GJA1, MEF2C, SERPINF1, VIM, DDAH2, TCF4, BACE2, SATB1, CKB, CD300A, RAMP3, NES, IL1RN, TMEM141, RNF125, CYP3A5, COL15A1, MT1X, PHLDB1, TNNC2, NOTCH3, ECM1, TUBB6, HOXB2, CHCHD10, RAB32, SLC26A3, IGFBP7, MGST1, SH3BP5, GRINA, SLC16A3, FBLN2, CDX1, ADM, IL10RA, AREG, MTUS1, CDC42EP5, ERGIC3, ISG15, MPP1, GMDS, GAS1, LY96, FOXN3, DLC1, CDX2, FOXP1, PRR15, EIF6, ACSL5, FGFR1, CRIP1, SPHK1, PLCB4, NR4A3, RCAN1, CRISPLD2, FYN, OGFRL1, WNT2, SDC2, GPSM3, QTRT1, TMEM45A, DSE, EPHB2, THBS1, TSHZ2, PPP1R18, IFI30, CD55, AKAP13, SERPINB6, THBS2, ETHE1, NFIC, LAPTM4B, NR2F2, FSCN1, SNAI2, CFH, BIK, GLIPR2, F3, NNMT, ALOX5, MYL12A, MYC, ANGPT2, PIGR, DKK3, SLC31A2, ZNF703, TRIB3, FAM114A1, A4GALT, CXCL16, CD247, TSPAN1, ROCK1, CFD, CD48, FOSL2, CD37, SERPINA1, CCDC80, ADRM1, RNF19B, AGR2, FKBP7, EGR2, SERPINB1, P4HB, RBMS1, PNRC1, COXFA4L2, S100A12, CLEC14A, UNC5B, KLRD1, IFI16, WIPF1, PODNL1, SMCO4, LOXL2, TUBA1A, LEFTY1, MT1G, SLC2A3, ARL4C, SELENBP1, PDPN, APOC1, DPM1, IDS, PHACTR1, HMOX1, CD83, FDFT1, SLC52A2, COL1A1, TFF1, POSTN, CYTIP, KDELR3, DPYSL3, MUC1, LDB2, SGCE, S100A13, CXCL9, REG1A, CXCL14, TNS1, LAMA4, KRT23, NOTCH4, FABP1, CMTM3, ARHGAP29, COL16A1, ENTPD6, FN1, EMILIN1, LOX, CPM, ITGAM, DRAM1, PECAM1, TMEM45B, S100A9, ROMO1, SLC11A1, HEY1, CCR1, HIF1A, RBP1, NRP1, GIMAP4, EPB41L3, TMEM176A, SLC39A4, CD68, PKM, JAML, BMPR2, ARL14, SOCS3, DPYSL2, HAVCR2, ATP1B1, QKI, CPE, ANGPTL4, JCHAIN, TGFBR2, TPBG, ZEB2, PLIN2, SLC7A5, PLTP, LMAN1, FERMT2, IL1R1, PDGFC, IL1B, DUSP4, PKIG, HSD17B12, RGS2, FSTL1, ARF6, ITGA5, CTSF, MACROD1, UBE2C, GZMB, NQO1, LAMC1, SLC40A1, GABARAPL1, FAP, PRRX1, LMCD1, S100A16, HLA-DPB1, VCL, NRP2, BNIP3L, CITED2, PXDN, TMC5, LAMB2, ASPH, CYSTM1, GPX2, C1QBP, LGALS4, COL4A2, ADAM12, PFKFB3, SPINK1, ALOX5AP, ASCL2, GADD45B, RPS21, EIF2S2, SSPN, TIMP3, SMCHD1, PLA2G2A, GSN, CCL13, TNF, GPX8, TIMP1, PPFIBP1, PDE4B, FGF7, PIK3AP1, EVI2B, MXD1, SIRPA, ADAP2, RPL22L1, VCAN, CD320, REG4, CKAP4
Column: Table_7.xlsx-Table_S7-Unnamed_3
Caption: we used Lasso, SVM, Randomforest (Boruta), and XGBoost for screening ( Figure S5 ; **Table S7**)  Click here for additional data file

Genes (2368): CYGB, RTN2, GPR39, MAP3K3, BCHE, WDR91, ALDH1A1, MEOX1, GPRASP1, PTPRM, GBP1, FAP, KCNJ8, C7, JAM3, FLI1, MACROD1, MYOCD, RAI2, ARHGEF17, TMTC1, EOGT, TP53INP1, INHBA, TMEM130, CIITA, TRIM6, PDZD2, TPM2, ARHGAP20, CYS1, DAAM2, FKBP7, NKAPL, NFKB2, RNF122, GPR161, FZD2, GREM1, TUBAL3, TDO2, HAS1, FGF7, FAM171B, TNNT1, SNCA, DKK1, TXNDC15, OSCAR, CTSE, NLRP1, LEFTY1, CCR5, CHST1, VIPR1, CD93, COL11A1, BACH2, DNPH1, ARSB, MDGA1, PSTPIP1, UBASH3B, GPNMB, KLK11, MRPL41, RAMP2, CTHRC1, LRRC19, CLDN5, EGR3, CYTIP, TRPV2, E2F1, COL12A1, CD86, ENTHD1, FBLN7, ADRB2, OVOL1, CMA1, ENOX1, PDZRN4, NR2F2, FAM20C, FDCSP, ARHGDIB, PIK3CD, CHI3L1, ARHGAP29, TMEM45B, PLPP7, ENO2, EFHD1, MAP4K4, LMO4, KLK6, PRND, MFGE8, ITGB2, MYH11, NACAD, DOCK2, MARS2, KLF2, ARNT2, TMEM255A, CEL, CPEB4, SCARF2, HSD17B6, DES, CD3G, CHSY3, PLEKHH2, EVC2, ABCA9, HLA-DPB1, PDLIM5, IL4I1, TMEM200B, FNDC1, GNLY, CEBPA, KCNK13, ITGAM, RIC1, ANGPTL4, VEGFC, NFATC4, C1QTNF3, SULF1, CLEC14A, CCDC102B, EVI2B, PHLDA3, MACF1, IL2RB, FGF10, NDUFAF8, NEGR1, ALOX15B, PCDHB7, ITGAV, CYLD, ADAMTS6, ROMO1, LAYN, PDE7B, UNC5B, SMIM10, S100A12, CHIT1, ELL2, PCDHGB7, PRAP1, CCDC85B, DUSP10, CCPG1, FCN1, CDO1, GPR141, SPI1, PTPRU, CYP4F2, PRAC1, RRAD, MMP13, ITK, GPIHBP1, HLA-DQB2, SERPINB9, ATP8B4, COL5A2, TMEM26, SPON2, PRAM1, RAB27A, ADAM19, EPHA4, MS4A7, SIGLEC10, HHEX, KCNQ1, TMCC2, SNAI2, ALDH1A3, COL13A1, C1QC, LUM, FGFR3, CREB3L1, CLDN15, HEY1, MAF, DUS1L, NOTCH3, GBP2, WDFY4, CD83, CYTL1, THEMIS2, PIK3AP1, PDE5A, GZMH, OSTM1, ARHGEF15, AXIN2, FAXDC2, SLC19A3, HAPLN3, IL21R, RSAD2, CYP26B1, CYP2J2, PRAF2, ITGB7, CD180, MPEG1, WDR77, RCSD1, IL6, ASCL2, EGFL6, PSAT1, SSC5D, MRC2, MATK, PRDX5, FRMD4B, TNFRSF11B, MX2, MAMDC2, POFUT4, CPXM2, ZBTB4, HAVCR2, COL3A1, TPST1, JAM2, OLFM4, CDC42EP3, PML, ACKR1, NFIC, DBN1, PNMA8A, LRFN4, SELENBP1, TIMP1, CAP2, RELN, S100A4, HTRA4, DST, PCDHGA4, DUSP1, KAT2B, ZNF703, F13A1, RHOJ, FAM114A1, TMEM204, NOTCH4, TRPC4, SPRED3, TREM2, KRT20, ECM1, CLEC5A, SIRPB2, MEIS3, LAX1, ZFP36L1, SHROOM1, VNN2, LILRB4, TENM4, CORO2B, PDE1B, MINDY2, DHRS11, IFFO1, SP140, COPZ2, CTSD, SLC2A3, MAB21L2, CCL18, HLX, PTGER3, MAP1B, PLVAP, LRP1, TINAG, WNT2, ACTA2, NPR3, TMEM54, LIMS1, CXCL10, MMP11, VIP, MEOX2, FCAR, OPTN, DPYSL4, PLAT, GRTP1, SFRP4, SPARC, KRT6A, NCF2, STARD8, RDX, CTSF, EML1, RGL1, MLLT11, PDE10A, ADAP2, APOBEC3G, PSD, SGCD, GPR160, APOL3, LSAMP, PDSS1, ACKR3, DIO2, OSM, HACD4, NFAM1, CLEC2B, TPBG, METAP1D, STOM, KANK4, SLC1A3, MCL1, HDHD3, AFAP1L1, TRPC6, STON1, KCNJ15, CLIC2, MS4A4A, GLT1D1, ADGRA2, RGS16, TM6SF1, ARMCX2, CAVIN2, SRGN, AURKA, DNAJB4, ABCA8, CLMP, ITGA7, S100A8, MEF2A, METTL26, CD36, CLRN3, UBE2C, KLHL4, FBLN1, CFTR, CR1, FMO1, CHL1, CAV2, HCAR3, ABHD11, ABCC9, DNAJB5, HLA-DPA1, MS4A2, PRKAR2B, HLA-DMA, KIF12, PTGDS, RASGRP2, SFRP2, NRARP, STAC, LATS2, ABCA3, NTN1, TTC28, FBXO32, CMKLR1, PPP1R14C, ARHGAP31, SLAMF1, TENM3, TGM2, DYNC2H1, SCRG1, UCHL1, CD320, ADAMTS12, MEIS1, ADGRE2, GLT8D2, SH3RF3, NID2, DGKI, HOXB2, NKG7, PLPP1, TLR1, HSPG2, SORCS2, DSE, TNFRSF4, ASPHD2, FYB1, THBS2, COL15A1, CHCHD10, STK10, EGFLAM, UBE2E2, LCP1, SVIL, PDK4, IL1B, HS3ST3B1, PREX1, ESAM, PIAS3, SPHK1, GJC1, CSDC2, SERPINF1, DCLK2, GNGT2, SCN7A, GIPC3, CHSY1, ASPN, SPOCK1, KRT16, TNFSF14, ST3GAL1, COL6A1, ANXA5, ITGAX, FGR, ZBTB46, RAC2, CBLC, ACSL1, UST, LCP2, FBLN5, ST6GALNAC5, RGS7BP, GJA4, TNFRSF9, MFNG, MOGAT3, BCL2A1, MMRN2, MAN1A1, SH2B3, NAV3, NEFM, VAT1, TRIM46, CD79B, LMO2, RPS15, KCNN3, TUBB2A, SELL, IL18BP, DOK2, CCDC69, NOTCH2, OSBPL8, CDHR5, NR2F1, SGCB, PLA2G12B, ARMC9, CCL2, COL22A1, MYL9, TSPAN2, RASSF5, BICC1, HOXC9, FECH, ARHGAP22, SIGLEC6, PAH, HSPA2, KIFC3, GNB4, SH2D3C, FHL3, TCP11L1, SHANK3, ZG16, ADCY4, CD37, LAMB1, TFEC, ENPEP, RSPO1, HAMP, JCAD, BIRC3, DAAM1, PLOD2, LDB2, IL1R1, BHMT2, NXPE4, ADAMTS5, MYH10, CCDC184, PSAP, SYNC, GZMK, PTPN22, DPYSL2, MEFV, AKAP13, IGFBP7, PCDH17, LAMP5, GPC6, MEF2C, NPTXR, PLPPR2, LSP1, SOX17, LAMB2, GOLT1A, CAV1, F2RL3, ARHGAP28, RARRES1, PXDNL, CYBB, POSTN, PTPN21, GBP4, NDUFA2, SLC29A2, FCGR1A, BEND6, CTIF, MAFB, PYGM, LILRA2, HDGFL3, HECW1, CST1, CNTN4, SLC2A5, LYVE1, HIVEP3, MLXIPL, BIN2, BBX, TXNIP, SLC37A2, UACA, MEX3B, CCL17, PIK3R5, PRKD1, KIAA1755, ZNF135, RGMA, MR1, CLSTN3, LILRA5, PPP1R3C, ESPN, LAT2, ADIPOQ, TNC, ARHGEF25, GZMM, SEMA3D, MXRA5, EXOC5, PCDHB10, DENND5A, FEZ1, ESRRA, PRR15L, CYTH4, CAVIN1, SDS, GALNT15, GIMAP6, NUTF2, TYROBP, PLBD2, KCNK3, GPR183, LYL1, DKK2, IGSF21, MYO1G, CMKLR2, FFAR2, PLCL2, ADGRG3, C5AR2, DYSF, CCL4, GPR35, ZFHX4, ROCK1, FCHSD2, TNFSF12, DCLK1, AKR1B10, LYST, HOXD8, PRF1, REM1, ARNT, TMEM238, HS3ST3A1, COL1A2, CST2, CDC25A, ZNF385D, CCL23, PDE2A, SLIT2, GPSM3, CD27, C3AR1, ATXN1, IL2RA, SUSD5, SLC26A3, RNF175, SELENOM, SMCHD1, SALL2, NUAK1, IL3RA, POPDC2, HLA-DOA, GIMAP7, FSTL3, NR1I2, NR4A3, GJA1, DHCR7, GFPT2, PLEKHG1, NPR2, TYMP, PODNL1, ADAM23, LTBP3, ADGRF5, LY6G6D, EVL, CSGALNACT2, PTGS2, LIFR, TREM1, CHST2, RILPL2, ROR2, SCG5, LY86, CC2D1A, ANK2, PYCR3, STARD10, KCNE4, TEP1, SFRP1, FAM20A, DCXR, CDH19, HTR7, CPT1C, ISG15, CPQ, BNC2, MMP12, FBN1, SLIT3, HDAC7, TIMP3, ALOX5AP, CCR1, LTBP1, RARB, TESPA1, PCDHB5, TST, MCC, GIT2, PCOLCE, C1QTNF7, ADGRL2, CD28, RNASE2, PLA2G5, ANGPTL1, CDT1, LCK, FBLN2, LBH, BGN, JCHAIN, ALDH4A1, CNPY4, GPR68, MAP4K1, HS3ST2, ARHGAP25, EBF3, RASGRP1, CHP2, CD300LB, TLL1, SERPINB5, CLEC4A, OBSL1, SCPEP1, GNS, LTF, VMO1, CXCL13, FAT4, PHYHD1, NCAM2, ADAMTS3, GPM6A, MZB1, KCTD12, PLA2G4A, ADAM12, RECQL4, CLIC6, TP53INP2, SYNDIG1, PNPLA4, FN1, GLB1L2, ATP8B2, PSD3, EPS8L3, MAP6, GXYLT2, ABCD2, NKX3-2, PDCD1LG2, AIM2, CCR2, SAMD4A, SLFN5, GMFG, LOXL2, IL6ST, ADAM8, IGF1, TRPC1, ANXA6, ZNF25, PLEKHG2, NCF1, ARSJ, TLR4, UGT2A3, MEIS2, BAIAP2L2, ANO1, TTLL7, RBBP8NL, AP1S1, EMILIN1, DIP2C, TRAM2, BNIP3L, MARCO, VAV1, PLAC9, CDK14, ZNF469, SCEL, LEP, CDH11, RETN, PTPN13, CD55, GPR84, GLIS3, FAM110D, CSRP2, RRAGD, MSR1, POPDC1, PHACTR1, CLU, GPR171, RNF144A, HLA-DQA1, KRTCAP3, ADGRL4, COMP, IFIT2, PRPH2, GNG2, ANKRD44, SGIP1, PDZRN3, EFS, CCBE1, MAP9, RNF144B, CCL20, RPS6KA2, ENPP2, ALPL, ANKRD35, SRPX, TRAF3IP3, ADH1B, JAK2, RIPOR1, PECAM1, FCGR2B, HOPX, EPHB6, KCTD15, PI16, PCDHB4, SATB2, AIFM3, RASSF8, GPM6B, DDX60, ADM, TLDC2, SLC16A7, CFI, PLXND1, ITGA5, SAMD9L, RPLP2, DZIP1, PDE4B, LOXL4, SEC14L1, RNF208, ADAM33, SOD2, LEF1, ITPRIP, PHLDB1, REEP2, PEG10, BDH1, POU2F2, CTLA4, MMP14, EMB, KCND3, CSF1R, PTGIS, CEP85L, CRISPLD1, MMP1, CDYL2, CD1C, CPE, LAIR1, THBD, ENTPD6, YPEL4, EBF1, FRZB, LGALS1, P2RY10, ESR1, ASPA, HYCC1, DMXL2, TAGAP, XAF1, GLUL, HSPB7, PCOLCE2, CCNE1, FOXD2, CXCL14, RASAL3, TRAT1, OSR2, VAV3, ANTXR1, HIC1, RHOQ, CLDN11, NOG, SHMT1, NAP1L3, ZBTB47, NPL, MS4A6A, GLIS2, ARHGAP23, EPG5, RASSF4, P4HA3, HCK, CD2, TUB, PXDC1, CD96, SOX11, CST7, ADAMTS2, CAMK4, STMN2, SPSB1, RECK, FNBP1, CD200, IBSP, SLC11A1, DRC11, C1S, DIXDC1, SLC7A2, FST, EDNRA, IGDCC4, FGFR1, CD8A, CCL19, AHNAK2, GSS, RARA, RIPOR2, SIGLEC7, PJA2, PLD3, TNXB, ITGB1, GNB5, IFI44, P4HA1, MX1, HIF1A, BHLHE22, CILP, PTPRC, SDC2, MMP16, GADD45B, TRPS1, SDR16C5, TPRG1, KCNAB1, MITF, FERMT2, NTM, SGMS2, C3, COX7A1, TCEAL9, RAB42, HTR2B, CYP7B1, LAMC1, QPRT, DLC1, SAPCD2, RAB34, OSR1, CALD1, MFAP4, PPP1R1B, CTSB, ZCCHC24, CDX2, SH3PXD2B, TIMM44, SH3BGRL, THSD7A, CPVL, CYP27C1, SH2D1A, SCN9A, C1QTNF6, MFAP5, BEX4, TSPYL5, MSRB3, A4GALT, PIP4K2A, SPN, PYGL, FLT4, SH3PXD2A, TAGLN, RGCC, WIPF1, GREB1, RRP9, NRK, EVC, KIF26B, APBB1, FAM3B, RASD1, EGR1, OLFML1, TLR2, BIRC5, PRSS8, CALB2, ANKRD65, IDO1, ELOVL4, PLA2G7, GYPE, CTSL, RASL12, TPRN, BTK, SGK2, PPP1R14D, FMO2, SASH3, P2RY13, LRRC8C, PRKG1, MYO1A, RAMP1, RASGRP3, GUCA1A, FILIP1L, DCBLD1, PITX2, NLRC4, COX5B, UGCG, THBS1, TRAIP, HECTD2, TCF21, FLT1, CD34, AKR1B1, TMEM52, MAGEL2, EVI2A, TRIP13, AZGP1, FSCN1, SPART, POU2AF1, MXRA8, COL6A2, HPGDS, WWTR1, VWF, TGFB1I1, AHCY, RGS18, TRANK1, PRELP, TNFAIP2, DEFB1, FAAH, CSF2RB, CLEC11A, PBXIP1, AGMAT, RBP7, EPHB2, ZBED2, CR2, NGFR, MMP19, PTGER2, MCHR1, BAG2, STAT2, CCL26, TLE4, MT2A, PALM, FGFR4, SUSD6, CD22, CYP4F12, MFAP2, ST3GAL6, LST1, SLC51B, LIPA, CACNA1H, PPDPF, PHLDB2, FMNL1, OLFML3, ISG20, ADAMTS1, ITPR1, PCDH7, SLAIN1, ERO1B, BMP6, RASSF2, XIRP1, CEP170, NOVA2, TNS2, COL10A1, TMEM86A, SNX10, COXFA4L2, GGT5, ID1, CCDC3, PNRC1, TPM4, IL1R2, TRIB2, GPC1, NEFH, SYTL3, CLC, THBS4, PTN, KANK2, GYPC, CXCL6, VIL1, DCSTAMP, AQP1, ANPEP, NDN, VIM, MRGPRF, RNF180, MT1X, ROBO1, SUCNR1, ZEB2, PTGIR, SH3BP5, MSC, LIMCH1, SLC24A3, ADAMTS16, JPH2, CERCAM, SV2A, ADCK5, LRRC4C, MRAS, EMP3, GPSM1, SYNPO, IKZF1, FASTKD4, COLEC12, SEMA3G, AMOTL1, MAMLD1, FGF1, RNF43, CDKN1C, RUNX3, VCAN, ZNF385A, LTBP2, DPEP1, BLVRA, RCAN1, DPYSL3, OPRL1, HCLS1, FILIP1, EFNB3, PDPN, MAN1C1, CYP2W1, ANO9, SGCE, KLHDC8B, CKB, SPOCK2, SNAI1, AQP9, TSEN54, FABP1, PIEZO2, SAC3D1, EDIL3, DEFA6, SELPLG, SOAT1, ACTN1, RBMS3, APBA2, LIX1L, CLEC10A, AOX1, OGFRL1, MYOZ3, L1CAM, OLFML2B, ULBP2, CLEC12A, STK11, TMEM97, TNFRSF17, GLI2, CTSG, ITGBL1, SLC5A6, C1QB, HSPA12B, CSPG4, ERG, PRRX1, CXCR4, PRRX2, AASS, ZNF304, SLAMF9, PAM, TTYH2, TIMP2, ISLR, B3GALNT1, HLA-DQB1, THBS3, FES, PPBP, FOXS1, TGFB2, ASAP3, PKD2, PPP1R16B, GNAI1, SNRK, RAB3B, PDGFB, TLR6, NLRC3, SELE, TLR8, COL4A2, BOP1, AREG, CD33, PER1, PLA1A, SLC31A2, COMTD1, CPNE8, LPXN, ADPRH, CP, MAOB, PRDM1, FGL2, B4GALNT1, CCDC80, TLR7, SLC2A10, DEGS2, LMOD1, SOWAHA, LTB, SLC22A17, TMEM160, RHOH, TUBB6, BTN3A3, GNG11, PLPP3, FGD6, HUNK, LRRC15, NALCN, KCNK2, APOD, LRRN4CL, FXYD6, NEK3, ARL4C, GNA15, CST6, SAMD9, SLC39A5, RAB8B, FOLR2, TUBA1A, BEND5, KRT17, THY1, UQCC5, KRT6B, RAB31, LDB3, PLXNA4, PDLIM7, LILRA4, TOX2, TLN1, PRDM6, PDGFD, KLHDC8A, COL24A1, CHD3, ISM1, MRC1, CNN1, CDKN2B, HRH2, PGM5, TPSAB1, INMT, ASF1B, TRPV4, ID4, GPR85, SECTM1, NNMT, SFXN3, CDHR1, PMP22, ZNHIT2, MIB1, NLGN4Y, RGS4, PYGO1, RUBCNL, CHRDL1, CLEC1A, TNF, SERPINH1, HIVEP2, ETS1, SRGAP2B, CHRD, TRIM22, COL7A1, EGFL7, EREG, ZNF366, CDR2L, GLIPR2, IKBIP, HMCN1, MDFIC, HSD17B14, DOCK8, SERPINA1, DCN, SYNPO2, MYO1F, SLC16A2, PTGS1, PARVG, NREP, SLC12A4, PYGB, F5, SNCG, SCN4B, MAP1A, IFI16, IL24, IDS, DUSP4, CLIC4, MYO5A, TACSTD2, CALCRL, PEG3, ALOX5, FOSB, PLXDC1, KLK10, PCDH12, PALLD, SLC7A7, SLAMF8, EFEMP1, MUC12, EPHA3, SNX18, DSEL, TSHZ2, FLNC, CLDN18, PCDHB16, IL10RA, CASP6, APBB1IP, HLA-DRA, FMO3, KCTD11, GPR4, EHD3, SHISA3, DOK6, PHYHIP, HSD11B2, FKBP10, NHSL2, CD109, LOX, SYNM, TMEM119, KLHL5, CNIH3, ARHGAP9, FAM3D, MRPL23, S100A2, ELN, HMGCS2, CDCA7, RORA, CAVIN3, ANGPTL2, ETV5, BEST1, APOL2, ELMO1, PXDN, SCAND1, LAMA4, GGH, LOXL3, CFL2, CD74, ADARB1, HOXC6, DUOXA2, SERPINB2, ALDH1L2, LDOC1, SLC6A1, DTX1, TNFAIP3, SERPINE1, HTRA3, CPA3, MYLK, CARD8, WAS, TNS1, CRYAB, AQP3, NID1, TCN2, FLNA, CPM, GAS1, FYN, SNX29, SEC24D, TTC39A, PHLDA1, TMEM100, CD68, PLK2, HVCN1, PDZK1IP1, A2M, NOX1, DZIP1L, NR4A2, CILP2, ITGA4, GPA33, TCEAL2, KIF5A, LRRC32, CNTNAP1, COL5A1, KCND2, ZEB1, MILR1, RAB3IL1, ZNF667, CD276, LRRC25, MAP7D1, S100A9, ZNF677, FLRT2, TTC9, TWIST2, SERTAD4, POU6F1, GLI1, RBMS1, CDH13, NCKAP5L, WNT5A, ITM2A, CD40, CCL7, CD7, SLAMF7, OGN, CARD6, PRICKLE1, TRABD2A, SEMA7A, ABLIM3, GNG4, FAM43B, P2RY14, MATN3, HEG1, FRMD6, IFIT3, RFLNB, SMG6, IL1RN, RASGRF2, KCNT2, TJP3, PARD6G, PIGR, MAP7D2, SLC33A2, ACTL10, RAB23, EMILIN2, CXCL11, COL16A1, SPARCL1, FMOD, TSPAN11, PKNOX2, PLAUR, IL16, ETV1, ANKRD6, OAS2, NCKAP1L, ICAM1, FERMT3, CHRNA3, SSH1, HSPB6, P3H1, RGS1, JAKMIP2, TNFAIP8, PLPPR4, SFMBT2, PPM1M, C1R, CFAP263, ANXA1, CEACAM7, PTAFR, RAB12, SMIM24, CLEC7A, PABPC5, APOL1, CCR8, ZNF831, CTSO, SCARF1, RUSC2, SCN1B, ACSL6, DLG4, GPR34, MEDAG, SNRPN, ANGPTL7, VSIR, CD72, ZFPM2, ACE2, CDK17, ASB2, RFTN1, SRGAP2, KCNN2, S1PR3, CD69, RASA3, ITGB3, GPR137B, RUNX2, LZTS1, SYNE1, INPP5J, GRIK5, HTRA1, DUOX2, LGI2, CDC50A, CYYR1, PALMD, DUSP5, ZNF532, TIGIT, CDH5, PDGFC, CCL21, KRT23, ARRDC3, CCL13, MEP1A, PDE4D, NAT2, TSHZ3, CPXM1, LRP12, PEAK1, CPNE7, DOCK4, ST6GALNAC6, ADGRD1, TIAM1, HSPB2, HOMER3, CCL11, KCNMB1, LHFPL2, SVEP1, AGPAT4, TACR1, NR3C1, ANOS1, GIMAP8, KATNAL1, COL14A1, CD163, CACNA2D1, CXCL12, NLRP3, EMP1, GJA5, GM2A, CSF1, SIRPB1, EPN3, AKT3, ZNF618, FOS, BASP1, MGAT4B, FPR2, DPY19L2, TLCD1, EPB41L3, RHBDL1, VAMP5, SYT11, OSMR, NGF, SMARCD3, CDC20, CTSK, AMN, FCER1G, FOXC1, CXCL5, ARMCX1, GAS7, CBX6, MYB, UBTD1, PDE4DIP, ERMN, SDK1, POC1A, LRFN5, MPST, CYP2S1, TGFB3, ZNF331, CRMP1, CCL8, SELP, PPP1R16A, GIPC2, CYTH3, TNFSF4, GJB1, DRAM1, NUMBL, B3GNT9, CYC1, SLC39A4, LY96, HDAC9, ANGPT2, AOC3, FAM78A, CNTN1, TEK, MCTP1, LILRB5, APOE, SMARCA1, RTL5, ABCA6, HSPB8, ADAM28, FITM2, PDGFRB, ERRFI1, USP18, ALKBH7, PRIMA1, TBXA2R, SLC9A9, NTNG2, APCDD1L, ECM2, DDR2, SIGLEC1, FGF5, TCEA2, TMEM52B, ACTG2, KRT7, COL8A2, LRRK2, FIBIN, JAML, GEM, SUSD2, RNASE6, EPHX2, PLEKHG6, IGFBP4, ACTC1, ADA2, GPX7, AXL, PLIN4, PINLYP, PCDHB2, TIE1, RNF150, GZMA, DEGS1, PLPP4, MMP2, NLGN2, PPFIBP1, PLA2G2D, CD52, IGFL2, PLK1, TRIB3, CYP1B1, GULP1, CORO1A, SLC7A5, TBC1D9, LONRF2, MGP, DAPK1, MS4A1, ADAMDEC1, STX11, EPB41L4B, ORC1, MYC, HHIPL1, GLI3, FHL1, ERP27, PODN, TTBK2, RNF152, ILK, ELK3, AKAP12, DPT, SGK1, PABPC1L, KDR, TMEM140, BEX3, KDF1, KIRREL1, PLSCR4, ADCY2, OLR1, FOXO1, PCED1B, SPIRE2, VCAM1, SHISA2, FH, COL18A1, RGS9, PLAU, S100B, TESMIN, HCST, GRM8, APLNR, SRSF6, TCEAL7, CD209, CD300LF, TCEAL3, RCAN2, C1QA, AIF1, FAM107B, CCDC8, PFKFB3, IHH, TCN1, FMNL3, SLC2A8, PLXNC1, PPP1R12B, BHLHE41, SPC24, RSPO3, CRABP2, PKP3, CD300A, IGLON5, IRS1, FBXL22, SERINC1, LPAR1, CSF3R, PTGFR, ENGASE, FBXL6, TSPAN9, FAM124B, TXLNB, TSC22D3, SLC67A1, VCL, SLFN12, ABCA1, ABI3BP, EBF2, GPR143, EBP, IGFBP3, ARRDC4, GLIPR1, GJB2, SIGLEC5, TAL1, VSTM4, DACT1, GCAT, UBASH3A, SPON1, TPM1, MICU3, LY9, FGD5, AHDC1, PRNP, FZD1, VASN, RBP2, EFEMP2, NXPE3, PAPLN, DDX28, ADAMTSL4, FGF2, GATA3, SSBP2, CDH17, TTPA, KIT, CXCL8, PTHLH, GREM2, ZNF467, SETBP1, LPL, PTPN14, TP53RK, CADM1, TWSG1, P2RX7, STAB1, DNAJC5B, TSPAN18, GIMAP1, ST8SIA1, SIRPA, HSD11B1, SPINK1, ITGA1, C5AR1, ATP10A, ZNF671, ABI3, IL7R, SV2B, FCGR2A, SPOCD1, CD53, MXRA7, CHST15, SLC45A1, RNASE1, MMRN1, ADAMTS4, LIMD2, PRR15, MYADM, FGFR2, GABRP, RAI14, PDLIM4, TUSC3, PNMA1, PILRA, SSPN, FOXP3, MMP15, GLRB, OMD, KLRD1, TIPE2, SCARA3, SAMSN1, LOXL1, CDH2, IFI6, CHST3, MAP4, VGLL3, ST8SIA4, KLF9, PDGFRA, HCFC2, CX3CL1, PEAR1, RARRES2, KLHL6, LRCH2, SFXN4, ATP10B, TMOD2, PAK3, BPGM, IL10, MPPED2, CAVIN4, PPP1R18, BST2, SMIM22, CMPK2, SYDE1, WNT9A, CHST11, COL4A1, CTSW, PPFIA2, PDLIM3, PLCB4, TKT, ZNF281, UBE2QL1, ITGAL, TSPAN6, RAMP3, CSGALNACT1, ARHGEF6, HAND2, PDZD4, GNAI2, CD38, NLRP12, CD48, RASGRP4, RGS5, ITPR2, PPEF1, DCBLD2, CHN1, APCDD1, LXN, QTRT1, PRR16, FNDC4, S1PR1, SLC43A3, GAB3, MMP9, QKI, CXCL9, ALPK2, SLC39A6, JAZF1, PPARG, FBXL7, KLF12, TWIST1, CFH, KCNJ5, GPT2, GAPT, PREX2, IGSF6, PLEK, CD248, KMO, RUNX1T1, HGF, CYBRD1, NR2F6, CORIN, P2RY8, GABARAPL1, MPDZ, ACAP1, C1QTNF2, ICOS, TMEM106A, NPR1, FAM13C, RGS2, IFI30, FCMR, P3H3, FHL5, ACSS2, WASF1, KCND1, FKBP14, TNFSF13B, CD3E, KERA, TNFSF8, COL5A3, RIGI, SHISA4, EID3, PLCG2, SHE, CRISPLD2, DCHS1, EGR2, EBF4, TCF4, FCGR3B, SLCO2B1, SERPING1, SLC25A39, ENG, ARHGAP15, CRIP2, CLEC4E, PLN, DDC, PNMA2, DOK3, PRMT7, MSN, CLIP4, SUGCT, SPP1, ARHGAP30, PLXDC2, NECAB1, PLEKHO1, ARHGAP24, ACOT11, RERG, FABP4, NRP1, HEYL, CLIP3, SOCS3, BOC, CLCN2, KANK3, MRPS12, MYOM1, PRKCH, IGFBP6, ADAMTS14, PLA2G4C, MOXD1, F2R, GPX8, ATP2B4, MYRIP, REG4, CKMT2, ATP10D, CD4, FAM167B, SEMA6B, FZD4, FPR1, LAPTM5, EMCN, EID1, MEGF6, NRP2, EHD2, LPAR4, PAPPA, PGR, DPYD, PRSS3, PABPC4L, CLEC2D, SLA, MYBL2, FAM110B, CITED2, FAM229B, LILRB2, NRROS, TFPI, CLDN3, GPX3, ENTPD1, SAMHD1, HOXB9, MAZ, FSTL1, HK3, BNIP2, PDGFRL, ACOX2, LRRC17, STK32B, MYCT1, DENND1A, SIX4, OLFML2A, PTX3, RBPMS2, LILRB1, LCA5, RAB7B, NAP1L2, CD247, AVPR1A, DPEP2, APOL4, BCL6B, HECW2, CA4, CADM3, TGFBR1, LHFPL6, HLA-DMB, TRO, GAP43, CTU2, CCDC88A, RECQL, DOCK10, PCDHGC3, PAMR1, TUBB2B, TRNP1, ITPKB, LMCD1, TMEM263, AMIGO2, RGS19, HMOX1, LAMP3, ITIH3, ADAMTS10, NECAB3, COL1A1, MAGEH1, TPX2, BAALC, CHI3L2, MCEMP1, ETV4, LCN2, CDX1, PLP1, SLC8A1, DTX3, KCNMA1, PLEKHO2, MN1, SPPL2B, RIMKLB, LAMA2, PDE1A, NOX4, SLC3A1, PRR7, FAM107A, NAV1, ADAMTS9, SLFN11, AEBP1, ANGPT1, DGAT1, GSN, ATP6V0D2, FBXO17, LRRN2, CYP2B6, AGTR1, SLC2A6, CDH1, MMP7, TNFAIP6, CSRP1, GPR155, PRKCB, GINS2, STEAP4, PBX3, ADAMTS7, BCL6, CCL5, MPV17L, PIK3CG, GGT6, FOXF1, BHLHE40, TGFB1, SIGLEC9, BST1, TMEM47, SCG2, ATP8A2, FGF14, CD14, NBEA, BMP1, SLC47A1, LAMC2, TANC2, CMTM3, PODXL, FOSL2, CRTAM, SWAP70, ARL9, TMEM45A, VSIG4, RAB39B, IGFBP5, SACS, NFATC1, DOK5, ROBO4, VASH1, BTBD19, STAP1, ZNF521, CHRDL2, IFI44L, SLC15A3, ZIK1, EPYC, NUDT11, GRIA3, ROR1, IFIT1, GBP5, FPR3, TNNC2, AMPH, HPDL, SLC25A10, CD79A, PEA15, C1RL, ZDHHC15, BACE1, PROK2, TONSL, CSF2RA, GPX2, STC1, NLGN4X, DKK3, GPR65, CASQ2, GIMAP4, SASH1, COL8A1, MYOF, G0S2, CD300C, CALU, PRICKLE2, ENDOG, GUCY2C, GPR176, RCN3, MMP3, SCUBE2, CD84, UNC5C, BCAT1, AHNAK, RTL8C, IL11, ARSI, SDC3, SULF2, ACP5, MAP3K12, OLFM1, STAT1, WBP1L, TOX, TSPAN4, CALHM2, ECSCR, PCSK5, PRG4, RTN1, EID2B, GRP, SURF2, CNRIP1, MCAM, DNAJC12, ANTXR2, TFF2, LYZ, APOC1, MAPRE2, CCR7, DACT3, HIP1, GPRC5B, ITGA11, MNDA, COL6A3, SGTB, NEXN, LAG3
Column: Table_5.xlsx-Table_S5-Table_S5_DEGs_of_the_Glycolysis_associated_cluster_GAC
Caption: of the DEGs between each pair of GACs was employed ( Figure 7A , **Table S5**)  Click here for additional data file

Paper: PMC10203873 (part 1 of 2)
